Paper: PMC7844412
Gene lists read by software from the paper's tables and supplementary files (Rummagene). Names were converted to human gene symbols, whatever the organism studied; row order is not kept.

Column: 41598_2021_Article_81731.nxml--Gene_symbol
Caption: and their differential expression, as determined by the microarray analysis, are presented in Table **5**  Results of microarray analysis of the 12 genes that were selected for further investigation by real-time PCRCOL1A1ALPLBGLAPIBSPKRT34CCND1EFNB2CDH13WISP2NOVDKK1EFHD1
Genes (11): CCN5, BGLAP, KRT34, EFHD1, IBSP, ALPL, DKK1, COL1A1, EFNB2, CCND1, CDH13

Column: 41598_2021_Article_81731.nxml--Gene_symbol_1
Genes (13): BEX4, EGR2, RCAN2, TPD52L1, SSPN, WFDC1, LYPD6, CCN6, FAM43A, DPYSL4, CCDC102B, EGR3, BRINP1
